Paper: PMC2367707
Source: Rummagene, which extracts columns of genes from supplementary tables. Genes are given as human symbols even where the study used another organism, and not in the table's order.

Column: gkn113.nxml--Gene
Caption: as well as amplicon size and the annealing temperatures (TA) can be found in **Table 1**  Primer sequences, annealing temperatures, and amplicon information for the SMART-MSP assays (UCSC Genome Browser, November 2007)CDH1DAPK1CDKN2ARARBCOL2A1
Genes (5): CDH1, CDKN2A, COL2A1, DAPK1, RARB
